Source: Rummagene, which extracts columns of genes from supplementary tables. Genes are given as human symbols even where the study used another organism, and not in the table's order.

Genes (226): ABCB8 ABCG2 ABCG5 ABCG8 ABL1 ACSL4 ACYP1 ADAMTS14 ADAMTS16 ADAMTS17 AEBP1 AGBL2 AIMP1 AK4 AKAP5 ALDH6A1 ALS2 ANAPC7 ANKRD27 ANKRD54 ANKS1B ANO3 ANPEP ANXA7 APOA1 APTX ARAP2 ARHGAP20 ARHGAP28 ARHGAP42 ARHGAP44 ARHGEF37 ARL8B ATAD5 ATF7IP ATP13A4 ATP2B2 ATP2B4 ATP6V0A2 ATP6V1C2 ATP6V1G3 ATP7B ATP8B3 AURKB AVP AXIN1 BACH1 BARHL1 BARX1 BCAR1 BCL2L14 BCL6 BHLHE40 BMAL1 BMI1 BRSK2 BTRC BUB1 C1GALT1 CACNA1D CACNA2D4 CACNB2 CALB1 CBX5 CCDC51 CCL2 CCL4 CCND1 CCNT1 CCNYL1 CCRL2 CD40LG CDC42BPA CDK9 CEBPD CEBPG CENPV CHRNA10 CLASP1 CNGA2 CNN3 CNOT1 CNOT6 CNTN4 COL1A2 CRHR2 CRIM1 CXCL8 CYTH4 DACT1 DBT DDX60 DENND5B DHODH DIO2 DLX3 DNM1L DNMT3A DOCK1 DPYSL5 DSTN DUSP5 DUSP9 EHMT2 EIF3F EIF4G1 ELOVL3 EMCN ENY2 EP300 EXTL2 EYA2 FANCL FAP FBLN1 FGFR2 FLT4 FN1 FOXP3 FRMPD2 GABRD GABRG1 GABRG2 GABRG3 GALR1 GALR3 GAMT GDF11 GLRA2 GLRA3 GPC1 GPNMB GPRC5A GRB2 GRID2 GRIK3 GRIN2A GRIP1 HADHA HAT1 HERC5 HIP1R HNF4A HTT HYI ING2 IREB2 ITGA4 JUP KCNA5 KCNE1 KCNE4 KCNE5 KCNH2 KCNJ1 KCNN2 KLF4 KYNU LCK LRRC39 MAIP1 MCM4 MCUB MEIOB METAP2 MTF2 MTNR1A MYOD1 NAA25 NMBR NOX4 NR1H2 NRP1 OSBPL9 PARP1 PDE12 PDE9A PDHX PHF12 PHF8 PICALM PLEKHA2 PLOD2 PMS2 PP2D1 PRKCD PTPN11 PTPN21 PTPRB RAP2C REPS1 RNF111 RYR2 SCN4A SERBP1 SESTD1 SHANK2 SLC16A7 SLC1A2 SLC20A1 SLC22A11 SLC32A1 SLC37A4 SLC3A2 SLC4A3 SLC5A6 SLC6A6 SLC7A9 SOD2 SPARCL1 SPTBN5 STX2 SYT13 SYT6 TAF9 THBS1 TSPO2 UCHL3 USP19 USP25 VAV1 VIPR1 WRNIP1 XPC ZEB1 ZFYVE28
Column: 12864_2024_10508_MOESM4_ESM.xlsx-Sheet1-Unnamed_37

Genes (223): ABCG5 ABCG8 ABI3BP ABL2 ACSL5 ACYP2 ADAMTS15 ADAMTS17 ADAMTS18 AGBL2 AGBL3 AIRE AK5 ALDH7A1 AMBP ANGPT1 ANKRD54 ANO2 ANO4 ANXA8 AOC1 APOA4 ARAP3 ARHGAP21 ARHGAP29 ARHGAP44 ARHGAP9 ARHGEF38 ARL9 ARPC2 ARSB ASIC3 ATF7IP ATF7IP2 ATG2A ATP13A5 ATP2B3 ATP2C1 ATP6V0A4 ATP6V1D ATP6V1H ATP8A1 ATP8B4 AVP AXL BACH2 BARD1 BARHL2 BARX2 BCAR3 BECN1 BHLHA9 BHLHE41 BMAL2 BMP1 BTK BUB1B CACNA1E CACNA1G CACNB1 CACNB4 CALB2 CAPN3 CCL20 CCL5 CCNT2 CD40LG CDC42BPG CDC45 CDKN1C CDYL CEBPA CEBPG CFTR CHAC1 CHD2 CHP1 CHRNA5 CHSY1 CLASP2 CLIC6 CNOT6L CNR1 CNTN5 COBL COMMD7 CRADD CRYAB CSN2 DBI DCAF13 DENND1A DGAT2 DGKI DHX15 DLG3 DMRT1 DNMT3B DOCK2 DPEP1 DRC9 DST DUSP6 EGFR EIF4G3 ELOVL4 ENDOU ENOPH1 ERCC1 ESPL1 ETS1 F2 FARSB FBLN2 FBXO11 FGFR3 FOXP4 FRMPD4 FURIN GABRE GABRG2 GABRG3 GABRP GALR2 GART GDF2 GLP1R GLRA3 GPRC5C GRB2 GREM1 GRIK1 GRIK4 GRIN2B HAX1 HBEGF HERC6 HES3 HESX1 HJURP HSD17B4 IGF1R IQGAP1 ITGA5 ITGB3 JARID2 KCNA6 KCNE2 KCNE5 KCNF1 KCNH3 KCNJ11 KCNN3 KCNN4 LEF1 LRRC40 MADD MALSU1 MAPK8 MCM6 MED1 MFSD12 MMP16 MYC NAA30 NCOA1 NOCT NPR1 NRP2 OGT ORAI2 PELP1 PGR PIRT PITPNM1 PLCB1 PNLDC1 POLA1 PPA2 PRKCE PRKN PTK2B PTPN22 PTPN3 PTPN6 PTPRJ PWP1 PYGL RASEF RDH11 RUFY1 SCN5A SH3PXD2A SIRT2 SKIL SLC10A6 SLC17A8 SLC1A3 SLC20A2 SLC22A13 SLC33A1 SLC4A5 SLC50A1 SLC5A7 SLC7A9 SOCS2 SOX9 STAU1 STX16 STX3 STXBP5 SYT17 SYT7 TACR3 TEP1 TGFBI THSD1 UCHL5 USP2 USP26 VAV2 VIPR2 XRCC6
Column: 12864_2024_10508_MOESM4_ESM.xlsx-Sheet1-Unnamed_38

Genes (225): ABCC10 ABCG8 ABL1 ACACA ACSL6 ADA ADAMTS16 ADAMTS18 ADAMTS19 AGBL3 AGTPBP1 AK6 ALAS1 ALDH3A2 ALDH8A1 AMHR2 ANGPT2 ANO5 ANP32E ANTXR1 ANXA7 ANXA9 AOC2 APEX1 APOA5 AREG ARHGAP22 ARHGAP30 ARHGAP5 ARHGEF39 ARPC5 ARSL ARX ASAP1 ATAD2 ATL1 ATN1 ATP1A1 ATP2C2 ATP6V0D2 ATP6V1E2 ATP7A ATP8B1 ATP9B ATRX AXL BAHD1 BARX1 BASP1 BAZ1B BCL2A1 BCL2L11 BHLHE22 BICD1 BMI1 BRAP BSX BUB1 CACNA1F CACNA1G CACNB2 CACNG1 CALML4 CAMK1D CAV1 CCL28 CD163 CD40LG CDC7 CDK1 CDKN1C CDKN2B CDYL2 CEBPG CHD2 CHD4 CHD7 CHRNA1 CHRNA6 CHSY3 CLIP1 CLYBL CNOT8 CNRIP1 CNTN6 COBLL1 COX6A1 CREB1 CRKL CSTB CTR9 DBI DBT DDX54 DENND1B DGAT2L6 DHX32 DIAPH1 DMRT2 DNAJA1 DNTT DOCK3 DPYS DUSP7 EIF4E2 ELAVL4 ELOVL5 EML1 ENG ENPP1 ERMN FBLN7 FBN1 FBXO17 FGFR4 FHL5 FOXC2 FOXQ1 FZD7 GABRG1 GABRG3 GABRP GABRQ GALR3 GATM GDF3 GEM GIPR GLP2R GLRB GREM1 GRIK2 GRIN2A GRIN3A GSK3B GTF2F1 HBEGF HIC2 HINT1 HPN HRG HUWE1 IGF1R ING1 INSR IQGAP2 IREB2 ITGA6 ITGAM ITPK1 KAT8 KCNAB1 KCNE3 KCNG1 KCNG4 KCNH5 KCNJ12 KCNN4 KCNQ1 LRRIQ4 MAOA MCM8 MDM2 MED12 MEF2A NAA40 NCOA2 NEK6 NKX3-1 NPEPL1 NPR2 NTRK1 ORAI3 PAN2 PAX6 PEX14 PITPNM2 PKN1 PLA2G4E PLCB2 POLG POLR2H PPEF1 PRKCH PROM1 PSEN1 PTPN23 PTPN5 PTPRM PWWP2A RASL12 RUFY2 SAMSN1 SCN7A SELP SKOR1 SLC16A11 SLC18A1 SLC1A4 SLC1A5 SLC22A14 SLC23A1 SLC34A2 SLC4A7 SLC5A2 SLC5A8 SMAD3 SNAP91 SNX3 SPHKAP STAP1 STAU2 STX4 STXBP5L SYT2 SYT8 TFAP4 THBS1 TINAGL1 TP53BP1 UFSP2 USP20 USP27X WRN YES1
Column: 12864_2024_10508_MOESM4_ESM.xlsx-Sheet1-Unnamed_39

Genes (226): ABCC3 ABL1 ABL2 ACAD10 ACAD9 ACHE ACLY ACSM2B ADAM10 ADAMTS17 ADAMTS19 ADAMTS2 AGTPBP1 AK7 ALB ALDH9A1 AMZ1 ANGPT4 ANO1 ANO6 ANXA1 ANXA6 AOX1 AP2M1 APBB3 APOC3 ARFGAP3 ARHGAP23 ARHGAP31 ARHGAP6 ARHGEF4 ARSG ASCL1 ATAD2B ATCAY ATG2B ATL2 ATOH1 ATP1A2 ATP4A ATP6V0E1 ATP6V1F ATP7B ATP8B2 AXIN1 BARHL1 BARX2 BATF BAZ1B BCKDK BCL2L10 BCL2L14 BHLHE40 BLNK BPTF BRCA1 BUB1B C2CD2L CACNA1I CACNB4 CACNG2 CALN1 CAMK1G CARF CAV2 CCL4 CDC37 CDC42EP2 CDK1 CDK9 CDKN2B CDKN2C CENPF CHD7 CHD8 CHRNA10 CHRNA7 CIART CLIP3 COL16A1 COLGALT2 CORO1A CORT CPAP CPSF3 CREBBP CTH CTNS CUL1 DENND2A DFFA DHTKD1 DHX35 DHX9 DIAPH2 DLAT DNM1L DOCK4 DPYSL2 DUSP8 E2F3 ECI2 ELOVL6 EML4 ENPP1 EP400 EPHX2 ERBB3 ERCC1 ESPNL ESRP1 FBN1 FBN2 FBXO2 FLT1 FOXR1 FUS GABRG2 GABRP GABRQ GABRR1 GAP43 GDF6 GEN1 GHR GLRB GPR139 GRIA1 GRIK3 GRIK5 GRIN2B HBEGF HENMT1 HOMER3 HSD17B12 HTR3A IGBP1 IGF2R IL12RB1 IL1R1 ING2 INSRR IRF2BPL ITGA8 ITGAV JOSD1 KATNA1 KCNAB2 KCNE4 KCNG2 KCNH1 KCNH6 KCNIP1 KCNJ15 KCNQ1 KDM5A KDM8 KIFAP3 KPNB1 LRRK2 MAOB MCM9 MED1 MED12L MEF2B MMACHC MRPS27 NAA50 NCOA3 NPEPPS NPR3 NR1D1 NR1I3 NTRK2 P2RX4 PAF1 PER1 PEX19 PLCB1 PLCB3 PLCG1 PLD3 POT1 PPEF2 PPRC1 PRKCI PROM2 PTPN3 PTPRO PYGO1 RAD50 RASA1 RERG SCN8A SDC2 SGIP1 SH3BP2 SKOR2 SLC16A13 SLC18A2 SLC1A6 SLC22A2 SLC23A2 SLC2A8 SLC36A1 SLC38A3 SLC4A8 SLC5A9 SMARCAD1 SNX18 STAT3 STRBP STX5 SYT4 SYT9 TECPR1 TNXB TP53BP2 TRAK1 TWIST1 USP10 USP24 USP28 WASF2 XPNPEP1 YWHAB
Column: 12864_2024_10508_MOESM4_ESM.xlsx-Sheet1-Unnamed_40

Genes (222): ABL2 ACACA ACAD8 ACBD3 ACHE ACR ACSL1 ACSM4 ADAM11 ADAMTS18 ADAMTS2 ADAMTS20 AK8 ALCAM ALG13 ALKBH1 AMZ2 ANK1 ANO2 ANXA2 ANXA6 ANXA7 APLN APOA1 APOH ARFGEF1 ARHGAP24 ARHGAP32 ARHGAP8 ARHGEF5 ARSJ ASH1L ATAD5 ATF5 ATL3 ATOH8 ATP2A1 ATP6V0A1 ATP6V1A ATP6V1G3 ATP8B3 AXL BARHL2 BASP1 BATF2 BCAM BCKDK BCL2 BCR BECN1 BHLHE41 BMPR2 BSX CACHD1 CACNA1S CACNG1 CACNG3 CALR3 CAMK1D CAMK2A CASZ1 CAV3 CCL5 CDK10 CDKN2C CDT1 CER1 CGGBP1 CHRNA5 CHRNA9 CHTF18 CIART CIT CITED1 CLIP4 CLOCK CLPTM1L COL3A1 CORO1C CRKL CSGALNACT1 CTHRC1 CUL2 CYP1A1 DARS2 DCK DENND2D DGKI DHX36 DIAPH3 DLL1 DLST DMAP1 DOCK5 DPYSL3 DTX3L DUSP9 E2F4 EDNRB ELP3 EML5 ENPP2 EPM2A ERCC3 ERLIN2 EVA1C EXOSC8 EZR FBXO4 FGF1 FLT3 FN1 GABRG3 GABRQ GABRR1 GAPDH GATA3 GDF7 GGA1 GHRHR GLRA1 GPR171 GPRASP3 GRIA1 GRIA3 GRIK4 GRIN3A GSS HCFC1 HNMT HSPG2 HTR3B IGFBP1 IL1A IMPG1 INO80 INSL3 IQGAP1 ITCH ITGA9 ITPR1 KATNAL1 KCNB1 KCNE5 KCNG3 KCNH7 KCNJ1 KCNJ11 KCNJ16 KCNQ3 KDM7A KDR KSR1 LAP3 LGALS13 LGALS3 MEF2D MFSD12 MICAL3 MLH1 MOCOS MRRF MTM1 MUTYH NAA60 NCOA7 NR1H4 NR2E1 NR3C1 NRL NTRK3 NUDT16 NUMB PANX1 PEX5 PLCB4 PLCG2 PLCZ1 PNPT1 POU4F1 PPARGC1A PPM1A PRKCQ PTCH1 PTPN4 PTPRT RAD9A RB1 RHEB RPAP2 SCN1B SCN9A SH3BP1 SHC1 SHISA9 SLC16A3 SLC17A3 SLC19A1 SLC1A7 SLC22A7 SLC25A3 SLC36A2 SLC6A1 SLC7A5 SMAD1 SNX21 SOBP SPIN1 STX6 SYT6 SYTL2 TFRC TMF1 TP53RK TRADD TRPM7 USP11 USP25 USP3 WASF3 XPNPEP3 YWHAZ
Column: 12864_2024_10508_MOESM4_ESM.xlsx-Sheet1-Unnamed_41

Genes (222): ABLIM1 ACAD10 ACAD9 ACBD5 ACSL5 ACSM5 ADAM12 ADAMTS19 ADAMTS20 ADAMTS3 AKAP10 AKAP5 ALDH18A1 ALKBH2 AMZ1 ANKIB1 ANO3 ANPEP AOC1 APAF1 APOA1 APOA4 APP AQP1 ARFGEF2 ARHGAP25 ARHGAP42 ARHGAP9 ARHGEF6 ARSK ASH2L ASPN ATF7IP ATP10A ATP2A3 ATP6V0A2 ATP6V1B1 ATP6V1H ATP8B4 ATXN7L3 B4GALT1 BAD BARX1 BATF BCL11A BCR BHLHE40 BICD1 BLK BORA BSX CA10 CACNA1A CACNA2D1 CACNG2 CACNG4 CAMK1G CAMK2B CAMKK2 CARF CBLC CBX5 CC2D1B CD40LG CDC42SE2 CDK12 CDYL CGA CHD6 CHRNA6 CHRNB3 CIT CITED4 CKS2 CLEC17A CLOCK COG5 COL4A3 CORO2A CRTC1 CSGALNACT2 CUL4B CX3CR1 DAG1 DBR1 DDC DENND3 DHX37 DNAAF4 DNAJC3 DNM1L DOCK7 DPYSL5 DSCC1 E2F5 E4F1 EGFR ELN ELOVL2 EML6 ENOPH1 EP300 EPDR1 EPM2A ERCC4 EYA1 F2 FABP4 FAF1 FBXO40 FECH FERMT1 FGFBP3 FLT4 GABRP GABRR1 GAPDHS GDF9 GFI1 GGA3 GLP1R GLRA1 GLRA2 GP2 GPR37 GRIA2 GRID1 GRIN2A GTPBP10 HCN1 HELZ2 IGFBP2 IL1R1 IL6ST IMPG2 INMT IPO9 ITGA1 ITGA3 ITGAE ITPR2 ITSN1 KATNAL2 KCNB2 KCNF1 KCNG4 KCNH8 KCNJ2 KCNQ1 KCNQ5 KDM8 KIT KPNA3 LAMTOR3 LGMN LNPEP LTF METTL21A MIER1 MMACHC MRE11 MTIF3 MTMR3 MTR NAGS NAXD NCOR1 NR2F1 NR5A1 NTHL1 PDE3A PDGFRA PEPD PKD1 PLCD4 PLEK2 POLE PPM1B PPP1CC PRDM14 PRKCZ PRKN PSPN PTPN5 PURA RBL1 REXO2 RHEBL1 RORA RPRD1A RRAGA SCNN1A SHF SLC17A4 SLC1A1 SLC22A12 SLC22A13 SLC23A1 SLC25A10 SLC27A1 SLC28A1 SLC36A3 SLC4A11 SLC6A11 SLC8A1 SMAD2 SPIN3 SQSTM1 STX7 STXBP6 SYNJ1 SYT7 TBC1D2 THBS1 TLR3 TP63 USP12 USP22 USP26 USP30 VEZT XXYLT1
Column: 12864_2024_10508_MOESM4_ESM.xlsx-Sheet1-Unnamed_42

Genes (217): ABLIM2 ACAD8 ACADL ACAN ACBD6 ACSL6 ACTC1 ADAM15 ADAMTS2 ADAMTS3 ADAMTS5 AKAP3 AKAP8 ALDH1A3 ALKBH5 AMZ2 ANKMY2 ANO4 APC APEX2 APOA4 APOA5 AQP10 ARAP1 ARFGEF3 ARHGAP26 ARHGAP44 ARHGEF10L ARHGEF7 ASPA ASTL ASXL1 ATL1 ATP10B ATP2B1 ATP6V0A4 ATP6V1B2 ATP7A ATP9B BACH1 BAIAP2L2 BARX2 BATF2 BCAS3 BCL11B BHLHE41 BLK BLNK BMP2K BRSK2 CA12 CACNA1C CACNA2D2 CACNG3 CACNG5 CAMK2A CAMK2D CAPN11 CARF CASZ1 CDC42EP2 CDC5L CDK13 CDYL CEBPA CHRNA7 CHRNE CIT CKS2 CLCF1 CNOT6 COCH COG5 COMP CORO2B CREB1 CRTC3 CUL5 CXCL12 DAB2IP DCLRE1A DCP2 DCTN1 DENND4A DERA DHX40 DNAJA1 DOCK1 DPAGT1 DTX3L DVL2 E4F1 EBF2 EGLN1 EIF4E2 ELOVL3 ENKD1 ENPP1 EPHB2 ERCC2 ERCC6 ESCO1 EVA1C EYA2 FAAH FANCL FBLN7 FBXO6 FERMT2 FGFR1 FGR FMR1 FRK FRS2 GABRQ GDNF GIPC1 GLIS1 GLP2R GLRA1 GLRA2 GLRA3 GLTP GPR37L1 GRAMD2A GRIA3 GRID2 GRIN2B HACL1 HCN2 HIPK2 IGFBP3 IL4 IMPG2 ITGAL ITGAV JADE2 JAK1 JAK2 JARID2 KCNC1 KCNG1 KCNH1 KCNJ1 KCNJ3 KCNQ1 KIFC1 LAMA1 LIPG LTF MAP2K1 MAP2K2 MAP6 MAPK8 MCOLN2 MERTK METTL21C MSH2 MTMR4 MTOR MTRR MYOCD NAT8 NFS1 NR0B1 NR2F6 NR5A2 PARK7 PARP2 PDGFRB PDHB PIK3R1 PKD2 PLCE1 PLEKHA4 PPM1H PRKD1 PSEN1 PTH PTPN1 PTPN9 PURB RARA RBL2 REXO4 RHOA RORC RTF1 SCNN1B SLC17A5 SLC1A2 SLC22A2 SLC22A4 SLC23A2 SLC25A11 SLC28A2 SLC38A2 SLC6A12 SLC8A2 SMAD3 SPARC SPIN4 STAM STX16 STX8 SUPT4H1 SVIL SYNJ2 SYT8 TIMD4 TLR8 TP73 TRPC4 USB1 USP13 USP27X USP31
Column: 12864_2024_10508_MOESM4_ESM.xlsx-Sheet1-Unnamed_43

Genes (215): ABLIM3 ACAD9 ACADSB ACBD3 ACBD7 ACTC1 ADAM17 ADAMTS20 ADAMTS5 ADAMTS6 AFG1L AKAP6 ALDH4A1 ALKBH7 ANKRD1 ANO5 ANPEP APH1B APIP APOA1 APOB AQP11 ARAP2 ARHGAP1 ARHGAP27 ARHGAP5 ARHGEF12 ARHGEF9 ARVCF ASPNAT ASTE1 ASXL2 ATL2 ATP10D ATP23 ATP2B2 ATP6V0D2 ATP6V1C1 ATP7B BACH2 BASP1 BBX BCAS3 BCL2L11 BCL6 BLM BMI1 BMP2K BMPR1A BMPR2 BTAF1 CA14 CACNA1D CACNA2D3 CACNG4 CACUL1 CALHM3 CAMK2B CAMK2G CAPN12 CASZ1 CC2D1B CDK14 CDX4 CEBPB CER1 CHCHD3 CHRNA9 CMKLR2 CNGA1 CNOT1 CNOT9 COLEC10 COTL1 CPE CREB1 CREB3L1 CRY1 CTSB CXCL13 DAB2 DAB2IP DACT3 DBF4 DCLRE1B DCX DENND4C DHX58 DNMT3A DOCK2 DPY19L1 DUS2 DVL3 E4F1 EBF2 EBF3 ELOVL4 ENPP2 ERAP1 ERBB3 ERCC6L EYA3 EZR FASN FATE1 FBN1 FBXO2 FBXW11 FEN1 FGFR4 FHIT FHOD3 FRS3 FUBP3 FUOM FYN G3BP1 GABRR1 GKN1 GLRA2 GLRA3 GLTPD2 GPR83 GRAP GRB7 GRIA4 GRIK1 GRIN3A GSC HCN3 HMGA1 HPGDS IGFBP4 IL6 ITGAM ITGB1 JAK3 JARID2 KCMF1 KCNC2 KCNG2 KCNH2 KCNJ11 KCNJ4 KDM1A KIF16B KMT2A LAMA1 LIPH LLGL1 MALT1 MAP2K6 MAP6D1 MCEE MCOLN3 MET METTL22 MSH3 NAXD NCOR1 NEMF NOS1 NOS3 NR1H2 OAT PALD1 PAX6 PCBD1 PKD2L1 PLCG1 PLEKHA5 POLH PPARG PPM1J PRKG2 PRLR PTPN11 PTPRA PTPRJ RAD18 RBPJ RELA RHOB RNF139 ROR2 SAG SCAP SCNN1G SLC1A3 SLC22A4 SLC22A5 SLC25A1 SLC26A2 SLC28A3 SLC35B2 SLC38A4 SLC6A13 SLC8A3 SMAD4 SSC5D STAM2 STXBP1 SUZ12 SYT9 TAF10 TLN1 TRHDE TRIM24 USP14 USP28 USP32 UVRAG VIM XRN1 ZACN
Column: 12864_2024_10508_MOESM4_ESM.xlsx-Sheet1-Unnamed_44

Genes (218): ACACA ACADL ACBD3 ACBD5 ACLY ACTR3 ADAM19 ADAMTS3 ADAMTS6 ADAMTS8 AK6 AKAP8L ALDH5A1 ALKBH8 ANKRD27 ANO6 APAF1 APLN APLP2 APOC3 APPL2 AQP1 AQP2 ARAP3 ARHGAP10 ARHGAP28 ARHGAP6 ARRB1 ASXL3 ATL3 ATP11B ATP1A1 ATP2B3 ATP2B4 ATP6V0E1 ATP6V1C2 BARHL1 BATF BCL11A BCOR BEX4 BIN1 BLOC1S6 BMP1 BMPR1A BMPR1B BORA CA3 CABYR CACHD1 CACNA1E CACNA2D4 CACNG5 CADPS CAMK2D CAMK4 CAPN13 CATSPER1 CC2D1B CCAR1 CDH24 CDK15 CEBPA CGA CHD1 CHD1L CHRNA2 CHRNB3 CNGA2 CNOT2 CORT CREB3L1 CREB3L2 CROCC CRY2 CTNNA1 CXCL14 DAB2IP DBF4 DBF4B DCLRE1C DDX3X DENND5A DHX8 DOCK3 DPY19L2 DTX3L EBF3 ECHDC1 ECM2 EGR1 EHD1 ELOVL5 ENPP3 ERAP2 ERCC6L2 ERLIN2 EYA4 FBXO5 FBXW7 FBXW8 FCER2 FGF1 FLNB FN1 FUS G6PD GCAT GCH1 GLRA1 GLRA3 GLRB GM2A GMFB GNB3 GPR149 GRID1 GRIK2 GRPR GSDMA GSK3A GTF2IRD1 HCK HCN4 HPRT1 HTR3A IGFBP5 IL6R IRF4 ITGAV ITGB3 JUP KAT5 KCNC3 KCNG3 KCNH3 KCNJ12 KCNJ5 KDM2A KMT2E LAMA2 LANCL2 LCK LIPI LRRC38 LTA4H MAD2L1 MAP2K2 MAP3K13 MAPKAPK2 MCU MFHAS1 MFSD2A MGAT1 MIF MSH6 MUSK MYBPC3 NCOA3 NCOR2 NEIL1 NMD3 NOD2 NOS2 NR1H4 OGDH PCBD2 PDP1 PER2 PKD2L2 PLCG2 POLK POU2AF3 PPM1L PTH1R PTPN14 PTPRB PTPRK RAD50 RARG RECQL RELA REPIN1 RIOK1 RIT1 RLBP1 ROS1 SACK1D SCAF4 SCARB2 SLC10A1 SLC1A4 SLC23A1 SLC25A12 SLC26A6 SLC27A1 SLC2A13 SLC35D3 SLC38A5 SLC6A15 SLC8B1 SMAD5 STXBP4 SYTL2 TAB2 TAF7 TLN2 TOE1 TREM2 TRIM29 USP16 USP3 USP34 VASH1 WAC WASF2 ZC3H4 ZFR
Column: 12864_2024_10508_MOESM4_ESM.xlsx-Sheet1-Unnamed_45

Genes (218): ACAD10 ACADSB ACBD5 ACBD6 ACOT11 ACVR1 ADAM2 ADAMTS5 ADAMTS8 ADAMTS9 AFAP1L1 AKT3 ALDH7A1 ALOX12B ANO2 AOC1 APLP2 APOA4 APOD APP AQP10 AQP4 AQR AREG ARHGAP12 ARHGAP29 ARHGAP8 ARID1B ASAP1 ASPRV1 ATAD5 ATP10A ATP11C ATP2B4 ATP6V1A ATP6V1D AVP BARHL2 BATF2 BCL11B BHLHA9 BICD1 BMPR1A BMPR1B BMPR2 BPHL BRSK2 BTK CA4 CACNA1A CACNA1F CACNB1 CACYBP CAMK2G CAMK2N1 CAMKK1 CAPN14 CATSPER1 CATSPER2 CCT6A CDC5L CDK16 CEBPB CHD1L CHRNA3 CHRNE CLCF1 CNDP1 CNGA3 CNOT1 COMMD7 COPS2 CREB3L2 CREB3L3 CRLF1 CTBP2 CTNNA1 CTNNA3 CTNND1 CXCL16 DAW1 DBF4B DDX1 DDX3X DENND5B DHX9 DIP2B DOCK4 DPY19L3 E4F1 ECHDC2 EGR1 EGR3 ELOVL6 ENPP6 EPS8 EXO1 FAF1 FASN FBP1 FCN2 FES FETUB FGFBP3 FHIT FLNC FURIN FXR1 G2E3 GDA GLRA2 GLRB GLUL GP6 GPR171 GRAMD1A GRIA1 GRID2 GRIK3 GSDMB GUCY2D HBEGF HCRTR1 HELT HIPK1 HKDC1 HTR3B HVCN1 IDH1 IGFBP7 IL7 ITGB1 JMY KAT6B KCNC4 KCNG4 KCNH5 KCNJ15 KCNJ6 KCNN4 KDM5A KHDRBS1 KIT L3MBTL2 LAMA4 LAPTM4B LRRC3C LVRN MALT1 MAP2K6 MARCKS MCUB MED12 MLST8 MPI MTMR3 NAV2 NEIL2 NHERF1 NIPBL NME1 NPAS2 NPHS1 NQO2 NR1I2 NRP1 OGDHL PAFAH1B2 PDXP PGR PIM1 PIN1 PLCH1 PPP1CC PSEN1 PTGIS PTH2R PTPRD PTPRT RACK1 RAD23A RAD51 RIOK3 RPS21 RRAGD RS1 RUNX2 RUVBL2 SCAF8 SCP2D1 SLC10A1 SLC10A2 SLC1A6 SLC23A2 SLC25A13 SLC32A1 SLC35B2 SLC39A14 SLC5A1 SLC6A2 SLC9A1 SMAD6 SREBF1 STXBP5 TAB3 TDRD3 TEK TOM1L1 TRIM72 TWF1 USP10 USP19 USP30 USP35 VASH2 WASF1 WRN ZFR2
Column: 12864_2024_10508_MOESM4_ESM.xlsx-Sheet1-Unnamed_46

Genes (217): ACAD8 ACBD3 ACBD6 ACBD7 ACCS ACOT7 ACVR1C ADAM22 ADAMTS6 ADAMTS9 ADAT2 AKAP5 ALAS1 ALDOB ALOX5 ANXA2 AOX1 APOA1 APOBEC1 APOH AQP1 AQP11 AQP5 ARFGAP3 ARHGAP15 ARHGAP30 ARHGAP9 ARPC2 ASAP2 ASCC3 ASRGL1 ATF1 ATP10B ATP12A ATP2C1 ATP6V1B1 ATP6V1E2 BARX1 BBX BCAR3 BCL2 BCL6 BHLHE40 BICD2 BMPR2 BMX BNIP3 BPNT1 C2CD2L CA5A CAB39 CACNA1C CACNA1I CACNB2 CAMK4 CAMKK2 CAPN2 CAPN7 CASS4 CATSPER3 CCT6B CDK18 CDK9 CDX4 CEBPD CHD2 CHRNB2 CLCN2 CLEC12A CNDP2 CNGB1 CNTLN COLEC10 CPNE6 CREB1 CREB3L3 CREB5 CREBBP CTDP1 CTNNA3 CTNNAL1 CXCL2 DCHS1 DDB1 DDX10 DDX3X DENND6A DICER1 DLEC1 DNAJC3 DOCK5 DPY19L4 ECHDC3 EGR3 EHF ELP3 ENPP7 EP300 EXOC2 EXOG FANCL FBXO2 FGFR1 FHDC1 FIG4 FMNL1 FOXO1 FRY FYTTD1 GALK1 GID4 GLRA3 GLRB GLS GLYATL3 GPNMB GPR19 GRAMD1B GRIA2 GRIK1 GRIK4 GSDMD HCRTR1 HES1 HGF HIPK2 IDH2 IGFBPL1 IL9 INPP5K ITGAV ITGB3 JUP KAT8 KCND1 KCNH1 KCNH6 KCNJ16 KCNJ8 KCNQ1 KDM5B LAMB1 LAPTM5 LDLR LDLRAP1 LMAN1 LONRF1 LOX LPL LRRK2 MAP2K1 MAP3K13 MBP METAP1 MINDY2 MNAT1 MPDZ MTMR4 NAXE NEIL3 NMUR2 NPM1 NR2C1 NR3C1 NR4A2 NRP2 OGFOD1 ORAI2 PCYOX1 PHLPP1 PIF1 PLCH2 POMGNT1 PPARD PPP2CA PTPN6 PTPRE PTPRU RAB11A RAD51AP1 RAMP1 RECQL4 RNF41 RNPS1 ROCK1 RRAS2 RYR1 SAT1 SBNO1 SDCBP SERPINA6 SH2D3A SLC10A2 SLC10A4 SLC1A7 SLC25A1 SLC25A14 SLC33A1 SLC39A8 SLC6A20 SLC9A2 SMAD7 SSTR2 STXBP5L SUPV3L1 TDG THAP7 TIE1 TOM1L2 USP2 USP31 USP36 USP7 VIL1 XPNPEP1 XRN2 ZNF346
Column: 12864_2024_10508_MOESM4_ESM.xlsx-Sheet1-Unnamed_47

Genes (209): ACAD9 ACBD5 ACBD7 ACE ACLY ACSL1 ACVR2A ADAD1 ADAM23 ADAMTS8 ADAT2 ADCY1 ALAS2 ALOXE3 ALS2 AP1B1 AP1G2 APOA4 APOLD1 APP AQP2 AQP6 AR ARFGEF1 ARHGAP18 ARHGAP31 ARHGDIB ARPC5 ASTL ATAD2 ATF3 ATP10D ATP13A1 ATP2C2 ATP6V1B2 ATP6V1F BARX2 BCL11A BCL2 BCL6 BCOR BCR BHLHE41 BIN1 BMX BNIP3L BRAF C2CD5 CA6 CACNA1D CACNA1S CACNB4 CACUL1 CAMKK1 CAPN3 CARD10 CASK CASP9 CAV1 CCDC51 CCT8 CDK19 CDX4 CEBPA CEBPG CHD5 CLCN3 CLEC12B CNGB3 COL1A2 CORT CPA2 CREB5 CREBBP CRX CSF1 CTBP2 CTNNAL1 CTNNB1 CXCL8 DDX11 DDX20 DLGAP5 DNA2 DNAJC3 DOCK1 DOCK7 DUS2 ECHS1 EHF ELF1 EP300 EPAS1 EPHX2 EPM2A EXOC5 FAN1 FATE1 FGFR4 FKBP1B FMN1 FMNL3 FRA10AC1 FURIN FZD6 G3BP2 GABRA5 GALM GAS6 GNPDA1 GNPNAT1 GPR37 GRAMD1C GRIA3 GRIK2 GRIN3A HACE1 HAPLN1 HES5 HIP1 IDH3G IGF1 IGF1R IL1R1 INPP5K ITGB3 ITGB4 KAT2A KCNA1 KCND2 KCNH2 KCNH7 KCNJ2 KCNJ9 KDM1B KDM5C KIFAP3 KISS1R LAMB2 LMAN2 LONRF2 LPAR2 LRTM1 LYN MAPK8IP2 METAP1D MINDY3 MKNK1 MLST8 MMP12 MOB1A MRE11 MTMR9 NKTR NR4A3 NRIP1 NTRK1 NVL OGFOD2 ORAI3 PACRG PARK7 PHLPP2 PKP3 PLCL1 PMS1 POR PPP2CB PTPRF RAB25 RAD51B RAMP2 RARA RNF220 ROCK2 RPA3 RYR2 SAMSN1 SBNO2 SDCBP2 SH2B2 SH2D3C SIDT1 SLC10A4 SLC12A1 SLC20A1 SLC25A12 SLC25A15 SLC34A2 SLC45A1 SLC6A3 SLC9A3 SMARCE1 SMURF1 SRP54 SYBU TBXAS1 TDP2 TNFAIP3 TP53BP1 TWNK TYRO3 USP20 USP32 USP37 VILL XPNPEP2 ZC3H12A ZNF385A
Column: 12864_2024_10508_MOESM4_ESM.xlsx-Sheet1-Unnamed_48

Genes (213): ACADL ACBD6 ACLY ACOT11 ACSL5 ACVR2B ADAM28 ADAMTS9 ADCY1 ADCY2 ALDH18A1 AMBP AP1G1 AP1M2 APEX1 APOA4 APOA5 APPL2 AQP4 AQP7 AR AREG ARFGEF2 ARHGAP19 ARHGAP32 ARHGEF10 ATAD2B ATF4 ATG4A ATM ATP11B ATP13A3 ATP4A ATP6V1C1 ATP6V1G3 AVIL BASP1 BCL11B BCOR BCR BHLHA9 BLOC1S6 BMI1 BRAF BRD4 CA7 CACNA1E CACNA2D1 CACNG1 CADPS CAMKK2 CAPN8 CARD11 CAV2 CAVIN2 CBLC CCNB1 CCR1 CDC42EP2 CDK20 CEBPA CEBPB CFTR CHD6 CHD8 CHP1 CIC CLCN4 CNR1 COLEC10 CPA4 CRADD CRKL CRLF1 CRX CRY1 CSF2 CTNNB1 CTNND2 CTTN CXCL9 CXXC5 CYRIB DDX18 DET1 DGCR8 DNAL1 DOCK10 DUS2 DVL2 EFEMP1 EGF EHHADH EIF4A2 ELF1 ELF3 EPB42 EPM2A ESR1 EXT1 FANCM FBXW7 FKBP4 FN1 FRG1 FSD1 G6PC3 GABARAPL1 GALNT1 GCKR GEMIN5 GLRB GPAM GPR37L1 GRIA4 GRIK3 GRIK5 GRM5 HACL2 HAPLN2 HDAC1 HECTD2 HES6 HIP1R IGF2 IL1R2 INSR ITGB5 JAK2 KAT2B KCNA10 KCND3 KCNH3 KCNH8 KCNJ3 KCNK1 KDM5A KDM7A KISS1R LAMB3 LGALS3 LONRF3 LRRC8A LTF MAS1 MBTD1 METAP2 MINDY4 MNAT1 MOB3C MPP2 MSH2 MVP MYLK NRIP1 NTRK2 OGFOD3 OLA1 P2RX1 P2RX4 P3H3 PBLD PCBD1 PCOLCE PDXP PHB1 PLCL2 PMS2 PP2D1 PPP1CA PPP3CA PRODH2 PTPRG RAB3A RAD51D RELA RORA RPS6KA1 RXFP1 RYR3 SESTD1 SH2B1 SH2B3 SH3BP2 SHB SIRT6 SLC11A1 SLC12A2 SLC20A2 SLC25A13 SLC25A17 SLC36A1 SLC45A2 SLC6A4 SLC9A4 SMAD3 SMARCA4 SOAT1 SPHK1 SYT1 SYT5 TBC1D10A TCF12 TOLLIP TRIM23 TTLL12 UROC1 USP24 USP34 USP38 XPNPEP3 XYLT2 ZACN
Column: 12864_2024_10508_MOESM4_ESM.xlsx-Sheet1-Unnamed_49

Genes (211): ACADSB ACBD7 ACOT11 ACOT7 ACOX1 ACSL6 ACVRL1 ADAM29 ADCK1 ADCY2 ADCY3 AGBL5 ALDH1L1 AMFR AOC1 AP1S1 AP2A2 APOC3 APPL2 AQP5 AQP8 AR ARF4 ARFGEF3 ARG2 ARHGAP20 ARHGAP42 ARHGEF10L ATAD5 ATF5 ATG4C ATP11C ATP13A5 ATP6V0A1 ATP6V1C2 ATP6V1H ATR BATF BCL6 BHLHA9 BHLHE22 BIN1 BMP10 BPTF BRD4 BRSK2 CA8 CACNA1F CACNA2D2 CACNG2 CACYBP CAMK2N1 CAPN9 CASK CASP10 CAVIN2 CCND1 CDC14A CDK5 CEBPB CEBPD CHD1 CHD7 CHM CHMP3 CHRNA1 CHRNA2 CLCN5 CLOCK CNGA2 CNOT7 COMMD1 CORT CPA6 CRKL CRTC1 CRY1 CSF3 CTCF CXADR CXCR4 DACT1 DCAF6 DDX20 DIRAS1 DNAJA1 DNM1 DNM2 DOCK11 DOK2 DVL3 EGF EGFR EHMT2 EIF4A3 ELAVL1 ELF3 ELF4 ENO1 EPHA8 ESCO1 ETS1 EXT2 EYA1 FGD1 FHIT FSCN1 FTO FURIN GABARAPL2 GALNT10 GAS2 GPAT2 GPC3 GPRASP2 GRID1 GRIK4 GRIN2C HAPLN3 HDAC11 HDDC2 HECTD3 HESX1 HNRNPA1 HS1BP3 HTR3A IL12B IL2RA IMPA1 INSRR ITGB6 KAT5 KCNA2 KCNE1 KCNH5 KCNJ1 KCNJ4 KCNN3 KDM5B KL KMT2A LAMC1 LRRC8B LRSAM1 MAS1 MC1R MINDY2 MOB1A MSTN MYO1C MYO1E MYSM1 NALF2 NCKAP1L NEDD4L NEK2 NSD1 NTRK3 OPN5 P2RX3 PANX1 PCBD2 PDIA2 PES1 PHF6 PLCXD3 PLOD3 PPA2 PPEF2 PPP3CB PTPRH PTPRJ PYROXD1 RAD17 RAD52 RELL2 RORA RPS6KA2 SALL1 SCTR SEC61A1 SH3PXD2A SHANK1 SHC1 SHC3 SLC12A1 SLC12A4 SLC13A1 SLC22A11 SLC25A14 SLC25A21 SLC36A2 SLC45A3 SLC61A1 SLC6A5 SLC9A6 SMARCC1 STARD3NL STAT3 SYT10 TAF1 TGFB1I1 TOM1L1 TRIM32 UNG UROS USHBP1 USP25 USP35 USP39 WDR5
Column: 12864_2024_10508_MOESM4_ESM.xlsx-Sheet1-Unnamed_50

Genes (208): ACAN ACCS ACOT7 ACOX2 ACSL1 ACTC1 ADCK1 ADCY3 ADCY4 AEBP1 ALAD ALDH1L2 AMHR2 AOC2 AP2A1 AP3B1 APOH AQP6 AQP9 ARAP1 ARHGAP1 ARHGAP21 ARHGAP44 ARHGEF11 ARIH1 ARNT ATF6 ATF7IP ATG4D ATP12A ATP1A1 ATP6V0A2 ATP6V1D ATP7A BAG3 BATF2 BCOR BHLHE22 BHLHE40 BIRC6 BRCA1 BRCA2 BRSK2 BTK CA9 CACNA1I CACNA2D3 CACNG3 CALCOCO2 CAPNS1 CASP2 CASS4 CAVIN3 CCNB1 CCND3 CDC14B CDK6 CEBPD CEBPG CHD1L CHN1 CHRNA10 CHRNA3 CIC CLCN6 CLINT1 CNNM2 COG5 CPB1 CPXM1 CRLF1 CRTC3 CSF1 CTCF CTCFL CUL1 CXCL12 DAAM1 DCAF13 DCP2 DDX1 DDX21 DNM3 DOCK2 DRD4 DTL DVL2 EGFR EHD1 ELF4 ELK3 ELP3 ENO3 ERCC3 ETS2 EXTL1 EYA2 F13A1 FMNL1 FOXO1 FSCN3 FURIN GALNT11 GAS2L1 GATA1 GEN1 GLRA1 GPAT3 GPI GRID2 GRIK2 GRIN2A GRM7 GSAP HBEGF HDAC2 HDHD2 HECTD4 HEY2 HNRNPL HRAS HSP90AB1 HTR3B IL2RB IL4 ING2 ITGB8 ITK ITPK1 KAT8 KCNA3 KCNE2 KCNH6 KCNJ11 KCNJ5 KDM7A KLB KMT2B KRIT1 LRRC8C LUM MAGI2 MC1R MC3R MDM2 MLLT3 MME MOB3C MYO7A NAV2 NCF2 NMUR2 NPTXR NRG1 OTUB2 P2RX4 P3H1 PACS1 PADI2 PDGFRA PDIA3 PHF6 PKD1 PKN2 PLCZ1 POLL PPEF1 PPID PPP3CC PTPRK QSOX1 RAB4B RAD50 RAD54L RET RPS6KA3 RUNX3 SEC61B SETD1A SHD SHF SLC12A2 SLC12A5 SLC13A2 SLC23A1 SLC24A1 SLC25A15 SLC25A23 SLC36A3 SLC45A4 SLC6A6 SLC9A7 SMARCE1 SNAP91 SOCS5 SPARC STAP2 STARD5 SUZ12 SYT11 TAF9 TGFBR1 TOM1L2 USP26 USP36 USP4 XRCC1 ZCWPW1
Column: 12864_2024_10508_MOESM4_ESM.xlsx-Sheet1-Unnamed_51

Genes (201): ACAP1 ACAT1 ACLY ACOX1 ACOX3 ACSL5 ACTR3 ADAM7 ADCY1 ADCY4 ADCY5 AGBL2 ALG1 AMOTL1 AOX1 AP2S1 APC APP AQP7 ARAP2 ARHGAP10 ARHGAP22 ARHGAP5 ARHGEF12 ARNT2 ASAH2 ASIC1 ATF7 ATP10A ATP13A1 ATP1A2 ATP23 ATP6V0A4 ATP6V1E2 ATP7B BCAP31 BCL11A BHLHA9 BHLHE40 BHLHE41 BOD1 BRD4 BTK BUB1 CACNA1S CACNA2D4 CACNG4 CAD CAMK2A CAPS CASP8 CAV1 CBL CCND1 CCNK CDK7 CDKN3 CEBPG CHD2 CHN2 CHRNA5 CHRNB2 CIC CITED1 CLCN7 CLN6 CNNM4 CPB2 CREB1 CRY1 CSF2 CTCFL CUL2 CUX2 CXCL13 CYP1A2 DAAM2 DDX20 DDX24 DDX54 DIS3 DOCK3 DPP3 DPYSL2 DSCAM DTX3L DVL3 ELK3 ELMO3 ELP3 ELP4 ENO1 ENO4 EPAS1 ERCC6L2 EXTL2 EYA3 FAF1 FASN FMNL2 FZD6 GALNT12 GALR1 GAS2 GAS2L2 GPAT4 GPNMB GPR37 GRIK1 GRIK3 GRIN2B GSKIP GSS HDAC3 HECW1 HELB HEYL HK1 HNRNPR HSPD1 IL2RG IL6 ILKAP IQGAP1 ITGBL1 JAK1 KCNA4 KCNE3 KCNH7 KCNJ12 KCNJ6 KDM1A KDM8 KMT2C LINGO1 LONP2 LRRC8D MAPK3 MATN1 MC3R MC4R MEX3C MMP16 MORC3 MYO9B NCKAP1L NDNF NHERF1 NUCLEOLIN OTUD1 P2RX5 P3H2 PAGR1 PAK2 PDE4B PDGFRB PDIA4 PHACTR1 PIWIL1 PKD2 PLCD1 PLD1 PPEF2 PPP6C PRDM1 PRKN PTGIS PTPRM RAB18 RAD51 REXO4 RPS6KA4 RXRA SDHA SHE SLC12A1 SLC12A4 SLC12A6 SLC13A3 SLC23A2 SLC24A2 SLC25A21 SLC25A24 SLC2A3 SLC38A2 SLC40A1 SLC46A1 SLC6A8 SLC9A9 SNF8 SNX14 STAP1 SYP SYT12 TGFBR2 THRA TOP2A USP27X USP37 USP40 ZCWPW2
Column: 12864_2024_10508_MOESM4_ESM.xlsx-Sheet1-Unnamed_52

Genes (202): ACAP2 ACOT11 ACOX2 ACOXL ACSL6 ACVR1 ADAM8 ADCY2 ADCY5 ADCY7 AGBL3 ALG10 AMPD1 APOA1 AQP8 ARAP1 ARAP3 ARHGAP12 ARHGAP23 ARHGAP6 ARHGEF16 ASIC2 ASTL ATF2 ATOH1 ATP10B ATP13A3 ATP2A1 ATP6V0D2 ATP6V1F ATXN3 BCL11B BEST1 BHLHE22 BHLHE41 BICD1 BMAL1 BMI1 BOD1L1 BRD7 BUB1 BUB1B CACNA1C CACNA2D1 CACNB1 CACNG5 CALB1 CAMK2B CAPS2 CAV2 CBL CCNB1 CCND3 CDC42BPA CDK8 CDT1 CHD2 CHD5 CHRNA6 CKS2 CLCNKA CLOCK CLVS1 CNR1 CPD CREB3L1 CRY2 CSF1 CSF3 CUL4B CUX2 CXCL14 DAB2IP DACH1 DAG1 DDX25 DDX54 DHX9 DOCK4 DPYSL5 DSCAML1 DVL2 EDN1 ELP4 ENO2 ENOSF1 ENPEP EPAS1 EPGN EPN1 EPS8 ERG EXO5 EXTL3 EYA4 FANCM FBP1 FMNL3 GABARAPL1 GABRA5 GALNT13 GALR2 GAS2L1 GAS2L3 GCAT GPX1 GRIK2 GRIK4 GRIN3A GSK3B GSS GSTM3 GTF2B HDAC4 HELQ HERC1 HHEX HMMR HNRNPU IL6R IL7 ILF2 IMPA1 IQGAP2 JAK2 JAM2 KCNA5 KCNE4 KCNH8 KCNJ15 KCNJ8 KIFC1 KMT2E LMO2 MACROH2A1 MALT1 MAPK8 MAPKAP1 MAPKAPK5 MATN2 MC4R MC5R MCOLN2 MGRN1 MORC4 NAALAD2 NEFL NELL1 NGFR NMUR2 NRG1 OTUD3 P2RX6 P4HA1 PARK7 PARP16 PDE4D PDIA5 PHACTR3 PIWIL2 PKD2L1 PLD2 PPM1A PPTC7 PRKN PTPRN PTS RAB35 RAD51B RNF138 ROR2 RPS3 RPS6KA5 SIX3 SLC10A6 SLC12A2 SLC12A5 SLC12A7 SLC17A8 SLC24A1 SLC24A3 SLC25A25 SLC25A32 SLC38A4 SLC4A10 SLC9B2 SMAD7 SNCA SNX18 SQLE SRRM2 SYT13 TGFBR3 THRA THRB TJP2 TP53INP2 TSPO USP28 USP38 USP43 ZMYND11
Column: 12864_2024_10508_MOESM4_ESM.xlsx-Sheet1-Unnamed_53

Genes (204): ACCS ACOT7 ACOX3 ACSL1 ACTC1 ACVR1C ADAM9 ADCY3 ADCY7 ADCY8 AGTPBP1 ALG11 ANGPT1 APOA5 AQP9 ARAP2 ARFIP1 ARHGAP15 ARHGAP24 ARHGAP8 ARHGEF17 ARNT ASIC4 ATOH8 ATP10D ATP13A5 ATP2A3 ATP6V0E1 ATP6V1G3 ATP7A AZU1 BCL3 BEST3 BHLHE40 BICD2 BMAL2 BMI1 BNC2 BSX BUB1B CACNA1D CACNA2D2 CACNB2 CALHM3 CALML4 CAMK1D CAPSL CARNMT1 CAVIN2 CCDC88C CCNB3 CCNK CDC42BPG CDK9 CHD6 CHD7 CHKA CHRNA7 CLIC4 CLOCK CLVS2 COG5 CPE CREB3L2 CSF2 CTBP2 CUL5 CXCL12 CXCL16 DACH1 DACH2 DBN1 DCK DDX31 DHX9 DLC1 DMAP1 DOCK5 DRC4 DSG2 DST EDN2 ELOC EPGN EPN3 EPO ERG ESR1 ETNPPL EXOC2 FAN1 FEN1 FOS GABARAPL2 GALNT14 GALR3 GAPVD1 GAS2L2 GATD1 GGT1 GNPAT GRIK3 GRIK5 GRIN2A GRM5 GSTM3 GTF3C4 HDAC5 HDAC6 HELB HERC2 HIC2 HRG IDE IGF2BP1 IGHMBP2 IL9R ILF3 INHBB INPP1 ITPR1 JAK3 JAM3 KCNA6 KCNE5 KCNJ1 KCNJ16 KCNJ9 KHDRBS1 KMT2A KMT5A LMO3 MARK1 MAST2 MBP MC5R MCHR2 MCOLN3 MDM4 MKRN1 MMP14 MPHOSPH8 NCSTN NEIL1 NELL2 NID1 NOS1 NPEPL1 OTUD4 P2RX7 P4HA2 PAK2 PDIA6 PHACTR4 PIK3CA PIRT PKD2L2 POFUT4 PPARGC1A PPIH PPM1B PTPRN2 RAB4A RAD51D RAD9A RAG2 RNPS1 ROS1 RPA1 RPS6KA6 SACS SLC12A1 SLC12A4 SLC12A6 SLC12A8 SLC13A5 SLC18A1 SLC24A2 SLC24A4 SLC25A32 SLC25A38 SLC38A5 SLC4A5 SLC9C1 SMAD3 SMPD1 SNX21 SOCS3 SOX17 SQOR SSH1 STX5 SYT17 TGFBRAP1 THRB TOX TRADD TSPO2 UBAP1L USP3 USP39 USP44 ZACN ZMYND8
Column: 12864_2024_10508_MOESM4_ESM.xlsx-Sheet1-Unnamed_54

Genes (204): ACE ACOX1 ACOXL ACSL5 ACTR3 ACVR2A ADAMTS1 ADCY4 ADCY8 ADGRE1 AIP ALG12 ANGPTL4 APOB ARAP3 ARHGAP18 ARHGAP25 ARHGAP26 ARHGAP9 ARHGEF18 ARNT2 ASCL1 ASIC1 ASIC5 ASPH ATP11B ATP1A1 ATP1B3 ATP2B1 ATP6V1A ATP6V1H ATP7B BACE1 BCL6 BEST4 BHLHE41 BIN1 BNC2 BPTF C3 CACNA2D3 CACNB2 CACNB4 CAMK1D CAMK1G CARF CASQ1 CASR CATSPER1 CAVIN3 CCND1 CCT6A CD4 CDC42BPA CDC7 CDKL1 CHD7 CHRM4 CHRNA9 CIART CLIC5 CNOT1 CPM CPNE3 CRAMP1 CREB1 CREB3L3 CSF3 CTCF CXCL13 CXCL2 DAB2 DACH2 DBNL DDX3X DHX36 DMAP1 DNMT3B DOCK2 DOCK6 DRC4 EFHC1 EGFL6 EPC1 EPO ERBB3 ESR1 ESRRG EXOC5 FAHD1 FBP1 FEM1A FOXC1 FUT4 GALNT15 GAS2L3 GGT5 GHR GJB6 GPI GRIK4 GRIN2B GRIN2C HACD4 HACL1 HADHB HAT1 HDAC6 HELQ HERC2 HERC3 HIVEP1 HRH2 HSD17B12 IBTK IGF1R IGF2BP2 INO80 INPP4A INSR ITPR2 JAML KCNAB1 KCNF1 KCNJ11 KCNJ2 KCNK1 KDR KITLG KMT2E KMT5B LMO4 LRRK2 MCHR2 MEIOB MET MIF MKRN3 MLNR MSH6 MYO10 NALF2 NIPBL NLRP6 NOP53 NOS2 NPEPPS NRP1 OIT3 OTUD5 P2RX1 P4HA3 PARP16 PDCL3 PDILT PIK3R1 PKD1 PPARGC1B PPM1H PQBP1 PRKAG2 PSEN1 PTPRO RAD54B RELA RNPEP RPA2 RPS3 RPS6KB1 SLC12A2 SLC12A5 SLC12A7 SLC12A9 SLC18A2 SLC24A3 SLC24A5 SLC25A38 SLC26A1 SLC34A1 SLC39A14 SLC4A7 SLC9D1 SMAD4 SMPD3 SOX30 SRC SSH3 STEAP4 STXBP6 SUV39H1 SYT2 SYT5 TEK TOX2 TRIM33 TRPV1 UBR5 USP30 USP4 USP45 VDR VIPR1 ZPR1 ZZEF1
Column: 12864_2024_10508_MOESM4_ESM.xlsx-Sheet1-Unnamed_55

Genes (205): ACE2 ACOX2 ACSL1 ACSL6 ACVR1 ACVR2B ADAMTS12 ADCY5 ADGRE1 ADGRE3 AIPL1 ALG13 ANO1 APOA2 APP AREG ARHGAP19 ARHGAP26 ARHGAP32 ARHGEF10L ARHGEF19 ASCL5 ASIC2 ASPHD2 ATP11C ATP12A ATP1A2 ATP1A3 ATP2B2 ATP6V1B1 ATP7A ATRX ATXN7L3 BACE2 BCL9 BLOC1S6 BMAL1 BMI1 BPTF BRCA1 BSND C5 CACNA2D4 CACNG1 CACYBP CADM4 CAMK1G CAMK2A CASQ2 CASZ1 CAT CATSPER2 CBL CCND2 CD2AP CDA CDC42BPG CDK1 CDKL3 CHRNA2 CHRNB3 CIC CLIC6 CLPB CNOT2 CPN1 CPNE4 CREB3L1 CREB5 CREBBP CTDP1 CXCL12 CXCL14 CXCL8 CYRIB DAB2IP DDX42 DHX36 DHX9 DIAPH1 DNAAF4 DOCK4 DOCK7 DPF1 EFHC2 EMB EPS8 ERBB3 ERBB4 ESRRG ETS1 FECH FIG4 FOXP1 FUT8 FYN GALNT16 GAS7 GGA1 GGT7 GHRHR GLI1 GPR37 GRIK2 GRIN2A GRIN3A GRIN3B HBEGF HDAC7 HELZ HERC4 HGSNAT HIF1A HMX1 HTR1F IFNB1 IGF2BP3 IMPG1 INHBA INPP4B ISG20 ITGA6 ITIH2 KCNAB2 KCNG1 KCNH1 KCNJ12 KCNJ3 KCNK10 KDR KIT L3MBTL2 LCMT1 LPIN1 MAP3K20 MFHAS1 MLNR MSL2 MSL3 MSTN MVB12A MYO1G NFRKB NMUR1 NOCT NRGN NRP2 NUDT16 NUMA1 OTUD6A P2RX3 PAM PDGFA PGAM1 PIK3CA PKD2 PPM1J PPME1 PRELP PRKCB PRKRA PRMT3 PTPRQ PXK RAD54L RFFL RFXANK RGCC RNPEPL1 RTF1 RYR1 SLC12A4 SLC12A6 SLC12A8 SLC18A1 SLC1A1 SLC24A4 SLC25A4 SLC39A8 SLC4A8 SLC4A9 SMARCA4 SMPDL3A SNCA SOX9 STAP1 SVIL SYNGR3 SYT4 TAB1 TBXAS1 TGFBR1 TMC1 TOX3 TTBK1 TULP1 TXNRD1 UBXN10 USP31 USP40 USP46 USP9X VIPR2 ZACN ZZZ3
Column: 12864_2024_10508_MOESM4_ESM.xlsx-Sheet1-Unnamed_56

Paper: PMC11167949 (part 4 of 24)
